Paper: PMC6718415 (part 2 of 2)
Gene lists read by software from the paper's tables and supplementary files (Rummagene). Names were converted to human gene symbols, whatever the organism studied; row order is not kept.

Column: 41467_2019_11947_MOESM15_ESM.xlsx-Supplementary_Data_11-Unnamed_0
Caption: NK cells, four of them belong to the GIMAP family (Fig. 9g, Supplementary Data **11**)  Supplementary Data 11
Genes (219): ABI3, ABRACL, ADRB2, AKR1C3, AMD1, AOAH, APOBEC3C, ARPC5L, ATF4, ATG2A, ATP5ME, ATP6V1F, BHLHE40, BIN1, BRK1, BTG2, C12orf57, C12orf75, C14orf119, C16orf54, C1orf56, CALM2, CANX, CAPZA1, CARHSP1, CBX6, CCDC88C, CCL3, CCL4, CCL5, CCNL1, CD160, CD164, CD3E, CD44, CD69, CD79B, CDC42SE1, CHI3L2, CHMP1B, CIAO2B, CIRBP, CKLF, COL6A2, COX17, CSRNP1, CTNNB1, CX3CR1, CXCR4, CYBA, DDIT4, DDX6, DENND2D, DUSP1, DYNLL1, EEF1A1, EIF1, EIF3G, EIF4A1, EIF4B, EIF5AL1, EPC1, EPSTI1, ERAP2, EVI2A, FASLG, FCGR3A, FOS, FOSB, FUS, GABARAP, GABARAPL2, GADD45B, GIMAP1, GIMAP2, GIMAP4, GIMAP5, GIMAP6, GIMAP7, GNPTAB, GPM6B, GPR65, GZMH, H1-2, H1-3, H1-4, H2BC21, H3-3B, H4C3, HLA-F, HNRNPA2B1, HNRNPDL, HNRNPH1, HSPA5, HSPA8, ICAM2, IER2, IFITM1, IFITM3, IFNG, IFRD1, IL32, IRF1, ITM2A, JUN, JUNB, KCNAB2, KLRB1, KLRC1, KLRK1, LAIR1, LAIR2, LAPTM5, LDHB, LGALS1, LGALS9B, LSM6, MAP3K8, MAST3, MOAP1, MRPL10, MRPL41, MRPL51, MRPL52, MT-CO1, MT-CO2, MT-CO3, MT-CYB, MT-ND3, MT-ND4, MX1, MYLIP, MZT2A, NAA38, NACA2, NBEAL1, NDUFB2, NDUFC1, NDUFV2, NFKBIA, NKG7, NOP10, NR4A2, OPTN, PABPC1, PIM1, PMAIP1, PPDPF, PPP1CB, PPP1R15A, PPP1R18, PSMA7, PTGER2, PTMA, PTPRC, RAMP1, RAN, RASSF3, RBM3, RBM39, RGS2, RPL23, RPL37, RPL9, RPN2, RPS10, RPS2, RPS26, RPSA, S100A11, S100A4, S100A6, S1PR4, SELL, SERTAD1, SFT2D1, SLC25A5, SNRPG, SPON2, SRGN, SRP9, SRSF5, STARD3NL, STK17B, SUB1, TCIRG1, TENT5A, TIGIT, TIPE2, TMC8, TMEM107, TMEM273, TMSB4X, TNFAIP3, TNFRSF18, TNFRSF1A, TNFRSF4, TPM4, TPT1, TRA2B, TRAF3IP3, TRIR, TSC22D3, TSPYL2, TTC38, TUBB, TXNIP, UBL5, WDR74, XAF1, XBP1, XCL1, XCL2, YAF2, YME1L1, ZAP70, ZFP36, ZNF331, ZNF600

Column: 41467_2019_11947_MOESM5_ESM.xlsx-Supplementary_Data_1-Unnamed_0
Caption: t-distributed stochastic neighbor embedding (t-SNE) plot where each dot represents a single cell (Figs. **1**)  Supplementary Data 1
Genes (614): ABHD17A, ABI3, ACTB, ACTG1, ACTR2, ACTR3, ADD3, ADGRG1, AGTRAP, AKR1C3, ALDOA, ALOX5AP, AMD1, ANKRD28, ANXA1, ANXA2, ANXA4, ANXA6, AOAH, APMAP, APOBEC3C, APOBEC3G, APOL6, ARHGAP11B, ARHGAP30, ARHGDIB, ARHGEF1, ARL4C, ARL6IP1, ARL6IP5, ARPC1B, ARPC2, ARPC3, ARPC4, ARPC5, ATF4, ATG2A, ATP1B3, ATP6V0E1, B2M, BEX2, BHLHE40, BIN2, BRK1, BSG, BTF3, BTG1, BTG2, C12orf57, C12orf75, C1orf162, C1orf174, C1orf21, CALM1, CALM3, CALR, CAP1, CAPG, CAPN12, CAPN2, CAPZB, CARD16, CARD19, CASP1, CASP8, CCL3, CCL3L1, CCL3L3, CCL4, CCL4L1, CCL4L2, CCL5, CCND3, CCNH, CCNL1, CD160, CD2, CD244, CD247, CD27, CD320, CD38, CD3E, CD44, CD47, CD52, CD53, CD63, CD69, CD7, CD74, CD8A, CD99, CDK2AP2, CDKN1A, CEMIP2, CEP78, CFL1, CIB1, CISD3, CLDND1, CLEC2B, CLIC1, CLIC3, CMC1, CNN2, COL9A2, COPS9, CORO1A, COTL1, COX6A1, CREM, CRIP1, CSRNP1, CST7, CTSC, CTSD, CTSW, CX3CR1, CXCR3, CXCR4, CYBA, CYCS, CYRIB, CYTH1, CYTIP, DAD1, DBI, DDIT4, DDX17, DDX3Y, DHRS7, DNAJA1, DNAJB11, DNAJB6, DOK2, DSTN, DUSP1, DYNLL1, EBP, EEF1A1, EEF1B2, EFHD2, EHD4, EIF1, EIF3E, EIF3G, ELF1, EML4, EMP3, ENO1, EPC1, ETV3, EVI2B, EVL, F2R, FAM107B, FCER1G, FCGR3A, FCRL6, FEZ1, FGFBP2, FGR, FKBP11, FLNA, FOS, FOSB, FTH1, FUT7, FXYD5, FXYD7, FYN, GADD45B, GATA3, GCA, GIMAP7, GLIPR1, GLIPR2, GLRX, GNG2, GNG5, GNLY, GNPTAB, GOLGA7, GPR183, GPR82, GSAP, GSTP1, GTF3C1, GUK1, GYPC, GZMA, GZMB, GZMH, GZMK, GZMM, H1-2, H1-3, H1-4, H2BC12, H2BC21, H2BC5, HAPLN3, HCLS1, HCST, HDDC2, HELB, HELZ, HERC5, HINT1, HIPK2, HLA-A, HLA-B, HLA-C, HLA-DRA, HLA-DRB1, HLA-E, HMGN2, HMOX2, HNRNPA2B1, HNRNPDL, HNRNPK, HOPX, HSP90AA1, HSP90B1, HSPA5, HSPA8, HSPB1, ID2, IDH2, IDS, IER2, IER5, IFI16, IFI27L2, IFIT1, IFIT2, IFIT3, IFITM2, IFITM3, IFNGR1, IFRD1, IGF2R, IGFBP4, IL18R1, IL2RB, IL2RG, IL32, IL7R, INPP4B, IRF1, IRF2BP2, IRS2, ISG15, ITGAL, ITGB2, ITGB7, ITM2C, ITPRIP, JMJD6, JUN, JUNB, KLF9, KLRB1, KLRC1, KLRC2, KLRD1, KLRF1, KLRG1, LAIR1, LAIR2, LAPTM4A, LAPTM5, LAT, LAT2, LAX1, LBH, LCK, LCP1, LDHA, LGALS1, LIMD2, LITAF, LMAN2, LRP10, LSM3, LSP1, LST1, LTA, LTA4H, LTB, LYAR, MAFF, MANF, MAP1LC3B, MAP3K8, MAPK1, MIA3, MICOS10, MIEN1, MRPL10, MSN, MT1X, MT2A, MTSS1, MVD, MYBL1, MYH9, MYL12A, MYL12B, MYL6, MYLIP, MYO1F, MYO1G, MYOM2, NACA2, NANS, NAP1L1, NBEAL1, NCAM1, NCR3, NDUFA6, NDUFB2, NFKBIA, NFKBID, NFKBIZ, NKG7, NOP53, NSMCE1, OASL, OAZ1, OSTF1, P4HB, PABPC1, PAXX, PBXIP1, PDCD4, PDE4D, PDIA3, PDIA6, PFN1, PGAM1, PIK3R1, PIM1, PIP4K2A, PITPNC1, PLAAT3, PLAAT4, PLAC8, PLEK, PLEKHF1, PLP2, POLR2G, POLR3GL, POMP, PPDPF, PPIA, PPIB, PPP1CA, PPP1R15A, PPP1R18, PPP1R9A, PPP2R5C, PRDM1, PRDX5, PRF1, PRKCH, PRR13, PRSS23, PRSS57, PSAP, PSMA7, PSMB10, PSMB3, PSMB9, PSME2, PTCH2, PTGDS, PTGER2, PTGER4, PTPN18, PTPN6, PTPRC, PTPRCAP, PTPRE, PXN, PYHIN1, RAB29, RAB5C, RAB5IF, RAC2, RACK1, RAP1B, RAP1GAP2, RGS1, RGS2, RHOA, RHOB, RHOC, RHOG, RHOH, RNF166, RNF167, RNF213, RORA, RPA2, RPL10, RPL10A, RPL11, RPL12, RPL13, RPL13A, RPL17, RPL18, RPL18A, RPL19, RPL21, RPL22, RPL23, RPL23A, RPL26, RPL27, RPL28, RPL29, RPL3, RPL30, RPL31, RPL32, RPL34, RPL35, RPL35A, RPL36, RPL36A, RPL37, RPL37A, RPL38, RPL39, RPL4, RPL5, RPL6, RPL7, RPL7A, RPL8, RPL9, RPLP0, RPLP1, RPLP2, RPS10, RPS11, RPS12, RPS13, RPS14, RPS15, RPS15A, RPS16, RPS18, RPS19, RPS2, RPS21, RPS23, RPS24, RPS25, RPS27, RPS27A, RPS28, RPS29, RPS3, RPS3A, RPS4X, RPS5, RPS6, RPS7, RPS8, RPS9, RPSA, RPSA2, RRBP1, S100A11, S100A4, S100A6, S100B, S1PR5, SAMD3, SAP18, SBDS, SBF2, SCAND1, SCP2, SDF2L1, SDR42E2, SEC11A, SELENOK, SELENOT, SELL, SELPLG, SERF2, SFT2D2, SGSM3, SH2D1A, SH2D1B, SH2D2A, SH3BGRL3, SH3KBP1, SHISA5, SIRT2, SKAP1, SLC15A4, SLC38A2, SLC44A1, SLC44A2, SLFN5, SMDT1, SNRPB, SNRPG, SORL1, SOX4, SPINK2, SPN, SPON2, SPTSSB, SRGN, SRPK2, SRSF2, SRSF3, SSBP2, SSBP3, STAT4, STING1, STOM, SUB1, SUMF2, SUN2, SUPT4H1, SYNE1, SYNE2, SYNGR1, SYPL1, SYTL1, TAGLN2, TBC1D10C, TBX21, TCF25, TCF7, TFDP2, TGFB1, TGFBR3, THEMIS2, TIGIT, TIMP1, TIPIN, TLE4, TLE5, TMA7, TMBIM6, TMED9, TMEM123, TMEM14C, TMEM160, TMEM59, TMEM71, TMIGD2, TMSB10, TMSB4X, TNF, TNFAIP3, TNFRSF14, TNFRSF18, TNFRSF1B, TNFRSF4, TNIP1, TPM3, TPST2, TPT1, TRAF3IP3, TRAPPC1, TSEN54, TTC38, TXNIP, UAP1, UBB, UBC, UBE2F, UBE2L3, UBL5, UCP2, UPP1, UQCR10, VAMP5, VAMP8, VASP, VIM, VPS37B, WDR1, WDR74, WIPF1, XCL1, XCL2, YBX1, YPEL5, YWHAB, YWHAZ, ZAP70, ZBP1, ZBTB10, ZBTB20, ZC3H12A, ZC3HAV1, ZCCHC17, ZEB2, ZFP36, ZFP36L1, ZFP36L2, ZNF428, ZNF90

Column: 41467_2019_11947_MOESM5_ESM.xlsx-Supplementary_Data_1-gene
Caption: t-distributed stochastic neighbor embedding (t-SNE) plot where each dot represents a single cell (Figs. **1**)  Supplementary Data 1
Genes (625): ABHD17A, ABI3, ACTB, ACTG1, ACTR2, ACTR3, ADD3, ADGRG1, AGTRAP, AKR1C3, ALDOA, ALOX5AP, AMD1, ANKRD28, ANXA1, ANXA2, ANXA4, ANXA6, AOAH, APMAP, APOBEC3C, APOBEC3G, APOL6, ARHGAP11B, ARHGAP30, ARHGDIB, ARHGEF1, ARL4C, ARL6IP1, ARL6IP5, ARPC1B, ARPC2, ARPC3, ARPC4, ARPC5, ATF4, ATG2A, ATP1B3, ATP6V0E1, B2M, BEX2, BHLHE40, BIN2, BRK1, BSG, BTF3, BTG1, BTG2, C12orf57, C12orf75, C1orf162, C1orf174, C1orf21, CALM1, CALM3, CALR, CAP1, CAPG, CAPN12, CAPN2, CAPZB, CARD16, CARD19, CASP1, CASP8, CCL3, CCL3L1, CCL3L3, CCL4, CCL4L1, CCL4L2, CCL5, CCND3, CCNH, CCNL1, CD160, CD2, CD244, CD247, CD27, CD320, CD38, CD3E, CD44, CD47, CD52, CD53, CD63, CD69, CD7, CD74, CD8A, CD99, CDK2AP2, CDKN1A, CEMIP2, CEP78, CFL1, CIB1, CISD3, CLDND1, CLEC2B, CLIC1, CLIC3, CLK1, CMC1, CNN2, COL9A2, COPS9, CORO1A, COTL1, COX6A1, CREM, CRIP1, CSRNP1, CST7, CTSC, CTSD, CTSW, CX3CR1, CXCR3, CXCR4, CYBA, CYCS, CYRIB, CYTH1, CYTIP, DAD1, DBI, DDIT4, DDX17, DDX3Y, DHRS7, DNAJA1, DNAJB11, DNAJB6, DOK2, DSTN, DUSP1, DYNLL1, EBP, EEF1A1, EEF1B2, EFHD2, EHD4, EIF1, EIF3E, EIF3G, ELF1, EML4, EMP3, ENO1, EPC1, ETV3, EVI2B, EVL, F2R, FAM107B, FCER1G, FCGR3A, FCRL6, FEZ1, FGFBP2, FGR, FKBP11, FLNA, FOS, FOSB, FTH1, FUT7, FXYD5, FXYD7, FYN, GADD45B, GATA3, GCA, GIMAP7, GLIPR1, GLIPR2, GLRX, GNG2, GNG5, GNLY, GNPTAB, GOLGA7, GPR183, GPR82, GSAP, GSTP1, GTF3C1, GUK1, GYPC, GZMA, GZMB, GZMH, GZMK, GZMM, H1-2, H1-3, H1-4, H2BC12, H2BC21, H2BC5, HAPLN3, HCLS1, HCST, HDDC2, HELB, HELZ, HERC5, HINT1, HIPK2, HLA-A, HLA-B, HLA-C, HLA-DRA, HLA-DRB1, HLA-E, HMGN2, HMOX2, HNRNPA2B1, HNRNPDL, HNRNPK, HOPX, HSP90AA1, HSP90B1, HSPA5, HSPA8, HSPB1, ID2, IDH2, IDS, IER2, IER5, IFI16, IFI27L2, IFIT1, IFIT2, IFIT3, IFITM2, IFITM3, IFNGR1, IFRD1, IGF2R, IGFBP4, IGFBP7, IL18R1, IL2RB, IL2RG, IL32, IL7R, INPP4B, IRF1, IRF2BP2, IRS2, ISG15, ITGAL, ITGB2, ITGB7, ITM2C, ITPRIP, JMJD6, JUN, JUNB, KLF9, KLRB1, KLRC1, KLRC2, KLRD1, KLRF1, KLRG1, LAIR1, LAIR2, LAPTM4A, LAPTM5, LAT, LAT2, LAX1, LBH, LCK, LCP1, LDHA, LGALS1, LIMD2, LITAF, LMAN2, LRP10, LSM3, LSP1, LST1, LTA, LTA4H, LTB, LYAR, MAFF, MANF, MAP1LC3B, MAP3K8, MAPK1, MIA3, MICOS10, MIEN1, MRPL10, MSN, MT1X, MT2A, MTSS1, MVD, MYBL1, MYH9, MYL12A, MYL12B, MYL6, MYLIP, MYO1F, MYO1G, MYOM2, NACA2, NANS, NAP1L1, NBEAL1, NCAM1, NCR3, NDUFA6, NDUFB2, NFKBIA, NFKBID, NFKBIZ, NKG7, NOP53, NR4A2, NSMCE1, OASL, OAZ1, OSTF1, P4HB, PABPC1, PAXX, PBXIP1, PDCD4, PDE4D, PDIA3, PDIA6, PFN1, PGAM1, PIK3R1, PIM1, PIP4K2A, PITPNC1, PLAAT3, PLAAT4, PLAC8, PLEK, PLEKHF1, PLP2, PMAIP1, POLR2G, POLR3GL, POMP, PPDPF, PPIA, PPIB, PPP1CA, PPP1R15A, PPP1R18, PPP1R9A, PPP2R5C, PRDM1, PRDX5, PRF1, PRKCH, PRR13, PRSS23, PRSS57, PSAP, PSMA7, PSMB10, PSMB3, PSMB9, PSME2, PTCH2, PTGDS, PTGER2, PTGER4, PTPN18, PTPN6, PTPRC, PTPRCAP, PTPRE, PXN, PYHIN1, RAB29, RAB5C, RAB5IF, RAC2, RACK1, RAP1B, RAP1GAP2, RBM39, RGS1, RGS2, RHOA, RHOB, RHOC, RHOG, RHOH, RNF166, RNF167, RNF213, RORA, RPA2, RPL10, RPL10A, RPL11, RPL12, RPL13, RPL13A, RPL17, RPL18, RPL18A, RPL19, RPL21, RPL22, RPL23, RPL23A, RPL26, RPL27, RPL28, RPL29, RPL3, RPL30, RPL31, RPL32, RPL34, RPL35, RPL35A, RPL36, RPL36A, RPL37, RPL37A, RPL38, RPL39, RPL4, RPL5, RPL6, RPL7, RPL7A, RPL8, RPL9, RPLP0, RPLP1, RPLP2, RPS10, RPS11, RPS12, RPS13, RPS14, RPS15, RPS15A, RPS16, RPS18, RPS19, RPS2, RPS21, RPS23, RPS24, RPS25, RPS27, RPS27A, RPS28, RPS29, RPS3, RPS3A, RPS4X, RPS4Y1, RPS5, RPS6, RPS7, RPS8, RPS9, RPSA, RPSA2, RRBP1, S100A11, S100A4, S100A6, S100B, S1PR5, SAMD3, SAP18, SBDS, SBF2, SCAND1, SCP2, SDF2L1, SDR42E2, SEC11A, SELENOK, SELENOT, SELL, SELPLG, SERF2, SERTAD1, SFT2D2, SGSM3, SH2D1A, SH2D1B, SH2D2A, SH3BGRL3, SH3KBP1, SHISA5, SIRT2, SKAP1, SLC15A4, SLC38A2, SLC44A1, SLC44A2, SLFN5, SMDT1, SNRPB, SNRPG, SORL1, SOX4, SPINK2, SPN, SPON2, SPTSSB, SRGN, SRPK2, SRSF2, SRSF3, SRSF7, SSBP2, SSBP3, STAT4, STING1, STOM, SUB1, SUMF2, SUN2, SUPT4H1, SYNE1, SYNE2, SYNGR1, SYPL1, SYTL1, TAGLN2, TBC1D10C, TBX21, TCF25, TCF7, TFDP2, TGFB1, TGFBR3, THEMIS2, TIGIT, TIMP1, TIPIN, TLE4, TLE5, TMA7, TMBIM6, TMED9, TMEM107, TMEM123, TMEM14C, TMEM160, TMEM59, TMEM71, TMIGD2, TMSB10, TMSB4X, TNF, TNFAIP3, TNFRSF14, TNFRSF18, TNFRSF1B, TNFRSF4, TNIP1, TPM3, TPST2, TPT1, TRAF3IP3, TRAPPC1, TSEN54, TSPYL2, TTC38, TXNIP, UAP1, UBB, UBC, UBE2F, UBE2L3, UBL5, UCP2, UPP1, UQCR10, VAMP5, VAMP8, VASP, VIM, VPS37B, WDR1, WDR74, WIPF1, XCL1, XCL2, YBX1, YPEL5, YWHAB, YWHAZ, ZAP70, ZBP1, ZBTB10, ZBTB20, ZC3H12A, ZC3HAV1, ZCCHC17, ZEB2, ZFP36, ZFP36L1, ZFP36L2, ZNF331, ZNF428, ZNF90

Column: 41467_2019_11947_MOESM16_ESM.xlsx-Supplementary_Figure_5D-Unnamed_2
Caption: Source Data
Genes (17): BHLHE40, DUSP1, FOS, FOSB, GADD45B, IER2, IER5, JUN, JUNB, NFKBIA, NR4A2, PMAIP1, SLC15A4, SLC38A2, TNFAIP3, ZFP36, ZFP36L2
